Paper: PMC9882438
Gene lists read by software from the paper's tables and supplementary files (Rummagene). Names were converted to human gene symbols, whatever the organism studied; row order is not kept.

Column: media-1.xlsx-eTable_1-eTable_1_-_List_of_known_renal_cell_carcinoma_RCC_risk_genes
Caption: currently identified rare and common RCC risk loci. Moving beyond known RCC risk genes (**eTable 1**)
Genes (10): PTEN FLCN TSC1 TSC2 MET CDC73 FH MITF BAP1 VHL

Column: media-1.xlsx-eTable_2-eTable_2_-List_of_143_cancer_predisposing_genes_tested_in_the_gene-burden_analysis
Caption: currently identified rare and common RCC risk loci. Moving beyond known RCC risk genes (**eTable 1**)
Genes (143): BRCA2 CBL VHL CDKN2B FAH DDB2 RFWD3 XPA RECQL4 ETV6 ERCC2 PTCH1 MSH2 POLE GPC3 RTEL1 SBDS BUB1B NTHL1 SDHC FH SETBP1 CDKN1B HRAS SOS1 WRN FANCD2 TSHR MTAP AXIN2 MET XPC WT1 PTPN11 EGFR FANCE APC XRCC3 SUFU SDHAF2 MSH6 RECQL NF2 ATR BAP1 SDHA CDKN2A ACD ATM RAD51D CHEK2 CDH1 TGFBR1 TP53 FANCF BRAF BARD1 GATA2 KIT MAX BRIP1 SMAD4 BRCA1 HMBS POLH EXT1 NRAS MLH1 DKC1 PRKAR1A TSC1 CDKN1C RET SH2D1A CEBPA SMARCE1 HFE BMPR1A ERCC3 MITF SLX4 UROD MPL DDX41 EXT2 PTEN DIS3L2 CYLD NHP2 NBN PMS2 RAD51C CDK4 FANCA TMEM127 ERCC4 SMARCB1 PDGFRA FANCI DICER1 FANCC TRIM37 ERCC1 PALB2 PTCH2 RUNX1 RHBDF2 RB1 STAT3 RAF1 ERCC5 SPRTN ALK BLM ABCB11 POLD1 POT1 TERT TSC2 NF1 TINF2 SDHD HNF1A EPCAM FANCM FANCL MEN1 STK11 LZTR1 KRAS PRF1 FLCN FANCG MAP2K1 MAP2K2 SRP72 PHOX2B SMARCA4 MUTYH CDC73 SLC25A13 SDHB AIP

Column: media-1.xlsx-eTable_3-eTable_3_-_List_of_genes_in_DNA_Damage_Repair_DDR_pathways
Caption: currently identified rare and common RCC risk loci. Moving beyond known RCC risk genes (**eTable 1**)
Genes (48): RAD54L MLH1 XPC FANCA FANCD2 BARD1 PALB2 FANCE ERCC4 RAD51 RECQL4 MRE11 ERCC3 XRCC3 SLX4 XPA FANCI DDB2 PMS2 FANCL POLH BRCA2 MSH6 CHEK2 GEN1 BLM POLD1 ERCC5 FANCB NBN FANCF RAD51C ERCC2 MSH2 FANCC ERCC1 RAD51B WRN NTHL1 ATR POLE BRIP1 ATM BRCA1 MUTYH UBE2T FANCG FANCM

Column: media-1.xlsx-eTable_4-eTable_4_-_Identified_rare_germline_pathogenic_variants_in_143_CPGs_in_clear_cell_RCC_patients
Caption: currently identified rare and common RCC risk loci. Moving beyond known RCC risk genes (**eTable 1**)
Genes (52): HMBS VHL MITF WRN MLH1 RTEL1 ATR BUB1B RAD51C FANCC BRCA2 LZTR1 EPCAM FH ERCC2 FAH SBDS FANCI PALB2 TSHR TINF2 HFE FANCL ERCC3 NTHL1 RUNX1 ATM CHEK2 FLCN BAP1 XPA PTCH2 PMS2 MAP2K2 FANCF DDX41 ERCC1 RFWD3 XPC MPL BARD1 PRF1 BRIP1 FANCD2 PTCH1 FANCM FANCA RECQL4 MUTYH BLM SDHD BRCA1

Column: media-1.xlsx-eTable_5-eTable_5_-_Identified_rare_germline_pathogenic_variants_in_143_CPGs_in_non-clear_cell_RCC_patients
Caption: currently identified rare and common RCC risk loci. Moving beyond known RCC risk genes (**eTable 1**)
Genes (33): FANCA NF1 RECQL4 MUTYH PMS2 PTPN11 FAH ATM NTHL1 NBN CHEK2 ERCC3 FANCM MET XRCC3 WRN ERCC1 BLM FANCD2 FH EXT2 FANCC BUB1B ERCC2 XPC MLH1 BRCA2 TSC2 FANCG LZTR1 MITF SBDS BRCA1

Column: media-1.xlsx-eTable_6-Unnamed_1
Caption: currently identified rare and common RCC risk loci. Moving beyond known RCC risk genes (**eTable 1**)
Genes (18): FANCC ATM NBN WRN RECQL4 PTCH1 MITF DDX41 FANCM SBDS BARD1 RFWD3 RUNX1 FANCA FH NTHL1 MUTYH ERCC1

Column: media-1.xlsx-eTable_7-eTable_7_-_Gene-level_burden_analysis_results_for_all_tested_genes_in_clear_cell_RCC
Caption: currently identified rare and common RCC risk loci. Moving beyond known RCC risk genes (**eTable 1**)
Genes (114): RAD51C EXT2 FANCI ERCC2 FANCL RTEL1 MUTYH MEN1 FLCN DDX41 POT1 SBDS CDKN1B FANCG BAP1 SMARCA4 RB1 PMS2 ERCC1 TSC2 SDHC DIS3L2 ATR XPC BRIP1 XRCC3 FANCE MAP2K2 CBL FANCC SDHA ERCC5 MAP2K1 PTCH2 EGFR NHP2 EPCAM FANCA VHL TMEM127 FANCM XPA NF1 CDC73 NBN AXIN2 SLC25A13 ERCC3 SDHB SDHAF2 MSH6 RAD51D APC LZTR1 RECQL4 BLM FH CDKN2B EXT1 TINF2 CYLD NTHL1 TGFBR1 DDB2 MITF MLH1 RUNX1 TRIM37 TSHR FANCD2 ACD RECQL RFWD3 POLH UROD ABCB11 SLX4 BMPR1A NF2 CDKN2A BRAF TP53 ETV6 MTAP RET AIP PRF1 SH2D1A PTPN11 TERT SMARCB1 CHEK2 HNF1A HMBS WT1 SOS1 STK11 FANCF SPRTN ERCC4 WRN PALB2 BRCA1 PTCH1 BRCA2 FAH BARD1 BUB1B MPL SDHD HFE PTEN ATM MSH2

Column: media-1.xlsx-eTable_8-eTable_8_-_Gene-level_burden_analysis_results_for_all_tested_genes_in_non-clear_cell_RCC
Caption: currently identified rare and common RCC risk loci. Moving beyond known RCC risk genes (**eTable 1**)
Genes (114): BRAF BARD1 NF1 FAH FANCL FANCC NF2 RB1 BLM SOS1 ERCC5 BMPR1A XPC EXT2 CHEK2 CDC73 FANCE PMS2 APC FANCF CDKN2A WT1 MAP2K2 DDB2 SMARCB1 MITF POT1 FANCG CBL FANCD2 MSH6 PRF1 TP53 VHL TRIM37 PTCH1 ATR ERCC3 TINF2 SDHA EXT1 PTPN11 SPRTN XRCC3 TSC2 HFE SDHB HNF1A EPCAM NTHL1 ATM STK11 FLCN ERCC4 LZTR1 MUTYH RET ERCC2 AXIN2 DIS3L2 CYLD ACD PTEN SLC25A13 SDHC NBN HMBS BRCA2 CDKN1B WRN FANCA RTEL1 BUB1B RFWD3 SH2D1A MAP2K1 MEN1 BRIP1 PTCH2 TERT MPL MET CDKN2B PALB2 MTAP SMARCA4 BAP1 RECQL TGFBR1 AIP MLH1 FANCI MSH2 SDHAF2 ETV6 FH POLH TSHR ERCC1 ABCB11 RUNX1 SBDS NHP2 DDX41 EGFR UROD RECQL4 TMEM127 RAD51C FANCM XPA SLX4 RAD51D BRCA1

Column: media-1.xlsx-eTable_12-eTable_12_-_109_putative_rare_germline_cryptic_splicing_variants
Caption: currently identified rare and common RCC risk loci. Moving beyond known RCC risk genes (**eTable 1**)
Genes (48): ATM ALK DDX41 FANCA WRN POLD1 RET ERCC3 SMARCA4 DICER1 RUNX1 RFWD3 DDB2 MEN1 RAD51C SDHAF2 ERCC4 SETBP1 ERCC2 SOS1 BARD1 TSC2 TSC1 EXT2 ABCB11 RHBDF2 FANCI TRIM37 HNF1A NF1 SDHA MLH1 BLM PALB2 SLX4 LZTR1 TP53 TSHR FH DIS3L2 STK11 POLE BMPR1A NRAS RAF1 MSH2 AIP RECQL4

Column: media-1.xlsx-eTable_13-eTable_13_-_High-quality_rare_germline_copy_number_variants_CNVs_affecting_CPGs
Caption: currently identified rare and common RCC risk loci. Moving beyond known RCC risk genes (**eTable 1**)
Genes (14): ERCC2 SDHA VHL CDKN1C DIS3L2 SLC25A13 NBN POLE PMS2 EPCAM FH SMAD4 ERCC5 FANCA
